Source: Rummagene, which extracts columns of genes from supplementary tables. Genes are given as human symbols even where the study used another organism, and not in the table's order.

Genes (17): ATP13A2 CHCHD2 DNAJC13 DNAJC6 EIF4G1 FBXO7 GIGYF2 HTRA2 LRRK2 PARK7 PINK1 PLA2G6 PRKN SYNJ1 UCHL1 VPS13C VPS35
Column: cells-10-00656.nxml--Locus
Caption: to linking PD pathophysiology with α-synuclein. There are 23 genes associated with monogenic PD (**Table 2**)  Genes responsible for the monogenic forms of PD (OMIM)SNCAPRKN---UCH-L1PINK1DJ1LRRK2ATP13A2GIGYF2HTRA2PLA2G6FBXO7VPS35EIF4G1DNAJC6SYNJ1DNAJC13/TMEM230CHCHD2VPS13C

Paper: PMC7999195
